Paper: PMC8248389
Gene lists read by software from the paper's tables and supplementary files (Rummagene). Names were converted to human gene symbols, whatever the organism studied; row order is not kept.

Column: STEM-39-581-s007.docx-0-Gene_Name
Caption: normalized to the housekeeping gene GAPDH. The specific primers are listed in Supplementary Table **S1**  Supplementary Table S1 Primer sequences used for qRT‐PCR  Click here for additional data file
Genes (7): ATF4, GAPDH, PECAM1, PTX3, TRIM21, TRIM25, TRIM56
